Paper: PMC7176434 (part 1 of 2)
Source: Rummagene, which extracts columns of genes from supplementary tables. Genes are given as human symbols even where the study used another organism, and not in the table's order.

Column: aax9856_Table_S7.xlsx-Sheet1-Unnamed_0
Caption: aax9856_Table_S7.xlsx
Genes (25): IDO1, CCL8, MX1, OAS1, CASP1, MEFV, DHX58, CD14, RIGI, AIM2, STAB1, ITGB2, WARS1, IFI16, CXCL11, CASP4, ZBP1, IRF7, ITGAM, EIF2AK2, NOD1, TAP1, MX2, CD36, IFIH1

Column: aax9856_Table_S9.xlsx-up_-_CT00A-feature
Caption: aax9856_Table_S9.xlsx
Genes (353): PRIM2, FCGR1A, EPSTI1, SMIM14, METTL6, PHF11, TRIM22, LILRB1, HLA-DMA, ANXA2, POGLUT1, ZNF439, OLFM2, UTRN, VSIG4, AARS1, APOBEC3A, SSB, NUPR1, AGBL1, FCGR3A, ODF2, NCF1, CNTRL, CACNA1A, CAMK2D, RAC1, CALHM6, SRGN, NT5C3A, CLYBL, EIF2AK2, HEG1, IRF7, IFIT2, WARS1, RBX1, IDO1, CD63, MAP3K15, TM7SF2, USP42, BLVRA, STAT1, DNAJA1, POLA1, MT1F, CXCR4, TLR7, PURA, CTSS, AIM2, FFAR2, OAS2, MYOF, MT1E, HLA-DQB1, C2, ABI3, GBP4, CD38, GIMAP5, USP15, PLAG1, JUNB, INSYN1, KCNMA1, FHL5, XAF1, MKNK2, SIGLEC1, PARP14, ZFP3, FYB1, PHYKPL, SECTM1, UBE2L6, MT-ND5, RUFY4, PUM1, HNRNPAB, SPATS2L, SOD2, NAGK, HLA-DRA, GBP1, VPS29, ATP10A, SERPING1, PARP12, VAMP5, ADAMTS2, S100A11, LRRC61, NLRP3, TGIF2, LGALS9C, IFI44L, RIN3, PLEKHO1, FAHD1, TAP2, TNFAIP3, SIRPA, C1QC, CXCL10, CCT5, SDR42E2, FLT3, TMEM123, AP1AR, OTOF, GRAMD1C, ZFP36L1, GBP5, MT2A, PRKCE, CYSTM1, AUTS2, TNRC6B, RIGI, IFI6, CLEC4E, B4GALT5, UBTD2, MYCBP2, DMD, ID2, CH25H, RPS13, APOL6, CIAO2A, HLA-DPB1, ACP2, GLRX, CD163, TMEM129, AIFM3, GPATCH1, RAB20, ETV7, TPH1, POC5, HVCN1, SLC22A25, CERKL, KLHDC7B, ZNF618, SRGAP1, CEBPD, GARIN2, PSME2, USP18, PSMA6, NFKBIA, LY6E, P2RX7, KCNMB4, CD74, FMN1, CSDC2, PRELID1, IFI16, HLA-DQA1, CALM1, NEXN, POMP, DMWD, SDAD1, MNDA, KHDRBS3, NTHL1, PARP9, CSAD, TRPM3, CARD16, SCAPER, CIITA, SCN10A, S100A8, MT-ATP8, IFI27, EPB41L3, B2M, HLA-DPA1, PSME1, MX1, FGL2, IFI35, KMO, IDNK, SLC31A2, IFIH1, ISG15, PILRA, TYMP, GIMAP7, HELZ2, IL17RA, CDC42EP3, SLC38A9, OPTN, AKAP7, TUT7, EIF3G, SMCHD1, GMFG, GBP2, YWHAB, KANK1, JAK2, CXCL9, LAP3, SDC3, CD52, WAS, ERLIN1, NFIA, ATOX1, NLN, IFITM1, DYNLT1, CPEB3, ZNF594, GCH1, KLF2, ZNF569, ISG20, PSMB9, ANKRD22, CPVL, MITD1, UBC, PSRC1, TRIM7, PRR16, MSR1, MEFV, TDRD12, DDTL, S100A10, LYSMD2, NBPF1, EREG, ESCO2, SHQ1, TLR10, GUCY1A1, PLA2G7, APOL4, CYBA, RPS28, BAZ1A, COXFA4L3, RNF222, HAPLN3, SP100, SCO2, IFITM2, PPDPF, ZBP1, GAK, BTBD8, TMEM102, CLSPN, CX3CR1, MPC1, RPL28, SAMD9L, PLAAT4, TDRD7, YIPF4, C1QB, EVI5L, TNFSF10, PSTPIP2, IFITM3, RPS29, KLF9, MUC1, STAT2, ZC3H12A, ATP2B2, SKAP2, CUL1, SLC2A13, ANXA1, RNF213, HLA-F, GRN, EFNB1, S100A6, CALR, LGALS3BP, IL17RC, C1QA, RPL31, HLA-DRB1, PLAC8, IFIT1, PPIAL4C, MAT2B, TAP1, PNMA5, IFI44, UBB, BTN3A1, WASHC2C, NPC2, PSMA4, LYZ, ITGA9, PGAP1, EIF5AL1, SP110, TMSB10, DDX60, APOL3, TRAPPC13, HCK, IFIT3, MX2, PROK1, OAS3, CST3, TPTE2, SLFN5, HSPA1A, MCM4, CMPK2, OAS1, ATCAY, S100A9, HLA-B, SNX10, ALKBH6, GIMAP4, FERMT3, ARHGEF15, HLA-A, RSAD2, VKORC1L1, LIMD2, CTBP2, HSPA6, S100A4, GIMAP8, CD68, ANKRD12, DACT3, RBM25, HABP4, SLAMF7

Column: aax9856_Table_S9.xlsx-up_-_CT00B-feature
Caption: aax9856_Table_S9.xlsx
Genes (2395): FAM117B, SMAD4, IL21R, INIP, TMPO, FAM120A, TRIM7, TMEM44, PSMB9, MT-ND5, MAT2B, SLC6A12, ARID4A, DCK, ALS2, VAPB, MAP3K7CL, LRRC8D, SRSF3, GGPS1, CASP7, WIPF1, RAP1B, MXD1, ASTE1, MEGF9, ZNF502, RAB39A, SPTSSA, TMEM60, ANKIB1, CCDC88A, RNF144B, PARP11, BDP1, H1-0, TBC1D22B, SIAH2, LEO1, MT-ND4L, ZNF148, HP1BP3, SMC5, EPM2AIP1, GUSB, VDR, PHF20L1, EGR3, ZNF653, ATP6V1C1, IRF2, MR1, ABCF1, PDCD6, PDHB, RIPK1, GEMIN2, GPR132, STX7, ASH2L, POC5, GRK3, SRGAP1, TRABD2A, E2F6, UTP14A, ATG4A, AK4, DHX36, FYB1, ZNF274, NRBF2, TAOK3, EP400, RAB22A, SLC45A4, GNPAT, PFKP, WAPL, EPB41L2, RAB29, ZFR, TLNRD1, DMAC1, SEC23IP, EIF3A, IFITM3, PARP9, GBP1, MARF1, TSPAN14, TRIM68, SEC24D, PFDN1, TAF8, ATP7A, IVD, DHRS9, MECP2, EPSTI1, PDCD11, C11orf58, UTP23, ST8SIA4, SSB, UBE2L6, EDEM3, LRRC25, ITGA4, CLINT1, HELZ, MRPS35, SUPT16H, RUMY1, VPS39, NUCLEOLIN, COMMD5, CASP1, REEP5, MARVELD1, KIF5B, RAD1, IPO8, GADD45A, IFT25, MRI1, SLC36A1, AHR, RIGI, MLX, ABCE1, CLIC2, SMAD1, SLFN11, NEXN, RAB11FIP1, BLOC1S4, BORA, TPMT, ATP11A, PHF6, XRN1, MTERF1, FOXRED1, IKBKB, TAP2, IRS2, MAD1L1, IKZF1, SREBF1, SMC3, MT-ATP6, PROSER3, DHX58, PEPD, FAR1, MICU2, MFSD1, HLA-C, NCKAP1L, UBE2K, VPS41, PLA2G4C, PPARGC1B, AP3D1, MEF2A, ARMCX3, SETX, MAEA, NRN1, STAM2, ST6GAL1, LAMTOR3, DENND4B, VRK2, SRRM1, SETBP1, MNDA, SGK3, ATR, PCK2, DTX3L, CTSL, MTIF3, CNIH4, IL3RA, MIX23, FNIP2, ATG16L2, UQCC4, SERINC3, DSN1, RBM6, ATP5MC1, CTR9, IFT43, FAS, OSBPL9, SNRPG, ERO1A, FARP2, MEF2C, TIFA, CD300E, NLRP12, MRPS23, WSB1, JAK1, STIM2, PTPRO, MORF4L2, TMEM144, LANCL1, UMAD1, AQR, CYCS, TEP1, CCNH, MT-ND2, ERICH1, RAB11A, MX2, DDX17, SLC22A15, TACC3, N4BP2L2, TP53, ECHDC1, CENPK, CYB5B, BFAR, NUP58, HAT1, ACTA2, SUSD3, NEMF, HERC5, SLC25A20, MGAT2, GNAI2, MTO1, NIPSNAP1, NBPF14, PCID2, ARL5A, C1orf162, FMNL2, ZNF609, ARL6IP6, CCDC28A, GPR137B, SNX30, ZMPSTE24, CIP2A, FRAT2, ARMC1, POLR2A, NDRG1, LPL, SMC1A, ANKRD27, TMEM184C, NFATC3, SATB1, SLC25A40, HSH2D, THAP7, LRRC37A3, RBM25, KIF13B, KLF2, VPS53, CCNI, MGME1, USP16, TNFRSF1B, MSMO1, B2M, NOL8, MCM6, TSEN2, HIRIP3, OGFOD1, CLK4, KDM6B, NME6, SGK1, ORMDL2, YWHAH, TMEM39A, MTRFR, PHF14, TSG101, SNTB2, CLIP4, TENT2, DKK2, SMCO4, LACTB2, ZNF33A, ZNRF2, SEC23A, ZNF347, RTN4, CHMP1B, C9orf72, TGS1, CARD16, TMOD3, TMEM140, IVNS1ABP, LCORL, APOBEC3G, STK26, VPS35, CRY1, MCL1, SIDT2, TBXAS1, EIF4A3, WWC3, HSPA1A, SGPP1, HERC3, GTF2E1, GLRX, DDX24, PPFIA1, PPIL2, TMOD1, ATM, ARID1A, CTBS, CCSAP, PRPF38B, HYLS1, NSUN5, PRKAR1A, FPR3, EXOC1, ZC3H7B, PITPNB, CD163, LIN7C, APOL2, TCF7L2, RNF14, FGL2, RUFY3, ARRDC3, RUSF1, TNFSF10, DCAF13, C6orf47, SUCLA2, CBFA2T2, MRPL1, EIF5B, PRR12, MYL12A, DCAF7, OXNAD1, OBI1, CCAR1, CLTC, GBP2, ITSN2, SDC3, CCDC112, SNX27, TP53INP2, PTGER4, SPCS1, SLC39A9, AKAP10, CPT2, ANAPC7, MPZL1, DMXL2, GPATCH4, GTF2H3, HAVCR2, PLEKHA2, PDK4, HLA-DPB1, GIMAP5, IRF8, HSP90B1, ZNF41, PHTF2, H2BC5, CASP4, PPP1R12A, GDAP1, UBA3, ZHX1, ERCC6L2, HPCAL1, PARP1, POLR2K, PBDC1, DET1, SH3BP5L, NEK7, MAN1A1, MIA3, ANO6, IDH1, MIMS1, SENP6, PHKB, EXD2, BARD1, SIGLEC11, ERBIN, C2, NOP10, SLU7, ARID5B, ZNF710, NFKBIZ, CTSC, FAM107B, U2SURP, VPS72, N4BP1, GOSR1, ANKFY1, ADD3, LNPEP, CDK8, SYNJ2BP, C1orf53, RMI1, FRMD3, DCTN5, PARP14, CDKN1C, TOP1, PEX2, FAM133B, ASH1L, TRAF3IP3, SKP2, CCND3, LYAR, SCARB2, DENND1B, ANP32A, SPN, SDF2, GNL3, ZNF354B, ARHGEF18, VPS50, CCDC47, HERPUD1, AGPAT5, SNAP47, LMO4, NAA50, USP10, MGA, SELENOS, DERA, CUL5, CDIP1, SULT1B1, IL1R2, DDX60, ANKRD22, ARL5B, KLHL6, RECQL, HMOX1, SPART, COMMD2, KLHDC10, KIFAP3, USP11, TOP3B, ZNF786, RICTOR, DHX29, ARFGEF1, PGBD2, ARHGAP29, SLC4A1AP, DNAJC5B, DPP8, LFNG, ZMYND15, RABEP1, STAT2, PPP1R37, NEMP1, STX12, NIPA2, PPP3CA, TLR2, LAMP2, HLA-DOA, METTL4, UBE3C, TIMM21, ACYP1, CITED2, EGR2, CHCHD4, CMPK2, NDUFA5, CAPZA2, CDYL, CX3CR1, PCM1, FAM13B, RBX1, PCF11, ZBP1, TCTA, FAABTP, DHFR2, BPGM, POLK, ZNF75A, CD53, RBM28, REPS1, LTN1, LMNB1, GOLIM4, CYTH2, ADPRM, NDE1, SAMD9, EIF4G3, EIF1AX, ZBTB4, CPEB3, SPTLC2, ACBD3, MT-ND6, LY6E, TOR4A, PMAIP1, FSAF1, POLH, LIMS1, PIGV, TRIB1, IRAK3, ARSB, TRIM33, DNAJC16, VPS13D, MRPL50, KIF20B, CHMP1A, MANF, ABHD6, SLC25A25, IKBKG, PYGO2, SMC4, CSF2RA, MTX2, TRIM24, MRPS17, CDKN2B, SACM1L, MICU1, MCM3, GIMAP1, ANKRD11, EPB41L3, PPP4R3B, AP5B1, PHIP, KLF5, SLC8B1, DOK1, FYN, NDUFS2, C21orf91, PCNA, PCYT1A, SLC26A2, FBP1, OTUD3, SGMS1, CHTOP, IQSEC1, SLCO3A1, ZNF43, ZNF461, APEX2, CALM2, GCNT2, PDPK1, FLT3, PATL2, PUDP, RBMS1, R3HCC1L, HIBCH, COMMD8, ADCY7, ZMYM2, VCL, XPC, RINT1, RNF122, RDH14, GIMAP4, NUP42, TEX2, ZNF438, SARAF, CYSLTR1, LPIN2, PRPF4, EID2, MAN1A2, ORMDL1, ME2, SYNRG, APAF1, KAT5, RB1CC1, XRCC5, DNAJA1, PMS2, SPOPL, CALHM6, DDX60L, ELP6, RBM4B, ASCC3, EXT1, SDHD, FCAR, NFATC1, TAF3, MRPS5, IFNGR1, MRPL17, SEC24A, NACC2, OAS1, LHFPL2, SMU1, NSUN6, P2RX7, ICE2, FOXN2, PDE7A, PLXDC2, TM2D1, LSM14B, RHNO1, RP2, CFLAR, TRANK1, AIM2, INSIG1, CD55, HPS5, TENT4B, IFT172, CCR2, KCTD10, PWWP2B, LRRC27, SIPA1L2, TMEM260, MFN2, DNAJC1, ANO5, COA6, DOCK8, DUS4L, TRIM69, CWC22, RNF8, NBPF10, PYCR2, MAML3, MSR1, GATB, FAM91A1, BAZ1B, RBBP8, HLA-DRA, HSPA4, SLC1A5, PUS7L, THOC2, HEATR5B, ENY2, KPNA1, CCDC91, SCUBE2, NBR1, MLH3, PHF11, TRIM21, ZNF224, SRPRB, ANKRD13C, TMEM165, SETDB1, MAMDC4, SERPINB9, ARAP1, UBTF, STK4, PDE8A, IFI16, M6PR, MAF, LST1, PIAS1, CTCF, TBC1D31, RASGEF1B, NIPBL, SLC67A1, NSL1, PNRC1, GIMAP6, ALOX15B, ARL6IP5, SLCO4C1, MGAT1, IFIT1, PRPF38A, TLR1, REEP3, DCAF12, MFAP1, SIGLEC10, ISG20L2, CRK, POLR3K, HMGCR, RIOX2, ARHGAP25, BCAS3, SRSF6, UBE2N, ZNF100, TMCC3, TBCA, CHD2, MPHOSPH8, PSEN2, MRPS16, TRAPPC6B, IRF7, ZNF24, EEA1, DOCK5, OAS2, ZFAND5, TUT7, SRSF1, BAZ1A, DDX18, CDH23, ZFP36, NT5C2, UFM1, DYRK1A, ANAPC10, ESF1, FCER1G, IL10RB, BBS10, CXCR1, OLAH, BET1, FDXACB1, SP1, NCOA5, IGF2R, CACNA2D3, HEMK2, KPNA5, KBTBD7, PURA, DGUOK, CCR1, TGIF2, SNX2, CHIC1, ENPP4, COPS7A, PTPN1, ATP6V1D, HEG1, QKI, AHCYL1, DHX33, FAM222B, TIMMDC1, WNK1, ANXA5, DENND2D, RFX3, CA2, CPT1A, SIPA1L1, PLEKHO1, BTG1, MMAA, HLA-DQA1, NOP14, BEST1, RASAL2, ARL14EP, DAAM1, NDUFAF4, NHSL2, ABHD3, NOP16, TDRD7, TRAPPC13, PIK3R1, ARIH1, YTHDC2, EID1, HAGH, TANK, METRNL, LYSMD2, SLC16A6, MAPK14, NOP9, ZEB2, SPCS2, KIAA0513, CEP295, FFAR2, KLHL20, VEZF1, DDB2, DIMT1, DAPP1, MTF1, GPER1, ZNF644, ATP6V1B2, MAGT1, ITM2B, TBC1D1, BORCS6, CPPED1, ATF6, STAT6, NECAP2, KDM1B, MBD4, SMCHD1, PLRG1, NADK, POLA1, SANBR, SLC35B3, MTHFD2, KRIT1, ZNF174, VPS13C, HNRNPF, METTL13, MARCHF7, RAP2B, AASDHPPT, DENND10, LEPROTL1, DOCK7, UBN2, VMP1, MSRB2, TSNAX, CCDC18, GPBP1, PAN3, TRIM14, ETFA, ZKSCAN1, IFNAR2, AGK, NUP62, STAT1, SPTLC3, LYL1, MIS18BP1, TAF7, ERAP2, TIA1, CD180, CLASP2, AKAP9, ABHD5, COPG1, DDX23, TARBP1, NR3C1, PPP1R11, EHD3, USP8, ZC3H13, JAK2, PPM1K, BST2, ATF3, NFYB, RAB8A, ICAM2, HLA-DRB5, ZMYM4, ZNF626, PCDH12, BLZF1, APOL3, IGSF6, JMJD1C, COPB2, NAT14, KDM4B, ZSWIM6, LRP12, MMEL1, EMSY, L3MBTL3, GBP5, TMEM123, ZNF862, IPO7, CREM, NAIP, TUBGCP3, LATS2, KIDINS220, YAF2, TYMP, NLRP3, SNAP23, CARD6, SRFBP1, ZNF562, RPRD2, ANKRD28, USP33, PILRA, HIPK2, DECR1, WDR33, TENT4A, SNAPC3, THRAP3, APOL1, CLEC12A, MESD, CCDC30, IL13RA1, DYNC1LI1, CXCR4, XPO1, HACD3, TMCO1, FOS, AP1AR, NFE2L3, LRRC4, ZCCHC2, BRD4, CCDC142, AKAP13, GOLGB1, INO80C, CXCR2, RYBP, B3GNT8, DNASE1, KLF6, FBXO38, PLAAT4, TGM2, LRRC8C, TMEM267, SMC2, MRPS14, SMIM15, ATP2B1, PHF8, GGA2, SNRPB2, RAD50, FAM114A2, TMEM170B, ACSL1, PSMA4, PGGT1B, PEX11B, TM9SF1, LILRB2, VPS13B, PALB2, PWP2, TMEM255A, ITFG1, BRD10, ZNF436, GLUL, DAPK1, RBM12, PTPRE, C5AR2, TMEM131, OTOF, UTP6, LATS1, ATRX, PIK3C3, FNDC3B, ELK4, SRI, CEPT1, KCNMA1, RCC1L, APBB1IP, MDN1, H2BC21, MAX, REV3L, C16orf54, LCP2, ATP1B3, NCF1, CNDP2, GIMAP2, TRIM5, HECTD1, LENG1, UBE2R2, PUS10, LAIR1, VPS36, MYD88, NEDD9, STAG1, WASHC4, PTRH2, ALG2, ACTR3, MT-ATP8, ARHGAP12, EEIG2, SNX18, HVCN1, KIAA0930, SMIM14, MAGOHB, BCAT1, PSMB5, TYW1, ZNF844, ATAD1, CEMIP2, CAPZA1, FOXN3, STX17, DYNC1LI2, ZNF641, ACOT9, PNKP, SMARCA2, CLCN3, TTC5, ADRB2, PPM1G, CCDC174, NDUFB3, IPO9, DNAJB4, PACSIN2, DDX56, COP1, CCT2, RABL3, HAX1, FLCN, CXCL3, RIMKLB, MCMBP, ZNF706, DRC9, IFI6, FLI1, SNX10, PRPF40A, ANKRD50, GALNT1, ELMO2, OSBPL11, XIAP, XPO5, MTSS1, ZNF556, BTN2A1, SLC16A7, RAB10, L1TD1, COG2, BBX, IQGAP1, HECTD3, GRK5, MRFAP1, WDR77, IFNGR2, GPANK1, HSP90AA1, UTP20, MACF1, ATG5, S1PR3, TMEM176B, MARCO, RAP2A, FAM217B, PTBP3, SAP30, ACTR2, CASP8, FGD3, PSMD5, IFI44L, ZNF552, LARP4B, TMEM181, GOLGA7, SLC31A1, USP37, UBLCP1, DHRS13, CYP4F22, FGD2, RASA2, ACRBP, NPIPA2, ARLN, MAP2K4, UTP14C, PIGU, TRIM38, MINAR2, TUBA1B, DDX1, MEAF6, MOB1B, PSMA5, MDM2, SIRT5, SENP7, GEMIN5, ATP10A, WASF2, CSPP1, FANCM, NADK2, ZC3H6, PSEN1, SERINC1, TMEM115, SDCCAG8, DYNLRB1, RNF20, GNAQ, ARFIP1, FHIP1B, ZSCAN32, GPHN, ABRACL, TNFRSF10B, RRBP1, PRKX, HNRNPAB, CASP3, FRAT1, CIDEB, GPR18, NR4A1, CYTH1, WWC2, NYAP2, SEPTIN6, RHOQ, HK2, LILRA3, RABGGTA, HSPA6, IFITM1, CDK6, CCNG1, C1QB, C14orf119, PIK3CD, FCGR3B, CTBP2, DLD, RPL7L1, PDE4B, CAB39, TRA2B, STARD7, ROCK1, ZNF655, SPRED1, PPIG, RAB27A, PAK2, MAN1C1, NSRP1, FCGR1A, BLTP1, DOCK10, ZC3HAV1, PTPRM, MPI, TRIM26, PHAX, USO1, DNAJB14, SEL1L, IL1B, SMAP1, PLPP3, CHM, IPMK, KDM5A, PIK3R5, TRPS1, BPTF, HLA-F, CDC27, TMT1A, PLCG2, NUP43, LRFN4, SCOC, ZSCAN20, DDI2, ZSCAN30, TXNDC15, DEK, PMS1, PTGES, PTCD2, COPS5, PAFAH2, DOLPP1, RAPH1, RABGAP1, ATG3, PCP2, AIDA, CLEC7A, PAPSS1, LRRK2, SEPHS2, UBXN4, RBM41, SPAST, RAPGEF6, CIAO1, BTN2A2, PEAK3, NAIF1, MTPN, MAN2A1, MRPL46, UTRN, HYCC1, MMP19, TUG1, OSBPL8, LNX2, SNX11, IQGAP2, DICER1, STK38L, ZNF181, MED11, SPEN, DNAJC17, ITPKB, INPP4A, MYCBP2, GPR155, PRRC2C, SETDB2, ERGIC2, CRLF3, YBX1, SHPK, DCUN1D1, UBL3, CTTNBP2NL, ZRSR2, VPS37A, ADAMTS2, WDFY2, UBE2W, TGDS, ZNF800, TNRC6A, DNMT1, BUB3, RBM39, HNRNPA2B1, RAB7A, EXOSC3, AGPAT3, L3MBTL2, CAMSAP2, CXCL10, WDFY3, NEK1, APH1B, GINM1, SRSF4, BRD3, RGS18, HNRNPDL, GNAI3, RELL2, HDAC9, RB1, SLC16A3, NOPCHAP1, MX1, ZKSCAN4, NAGK, DHRS1, NT5C3A, SPG11, DOLK, RAP1A, NCAPD3, ATP11B, CSNK2A1, CCDC71, GLS, ANXA1, DUSP6, CREB1, IL17RA, BPNT1, UACA, SH2D1B, IL6R, MOV10, CNTLN, RARS1, ALAD, MTREX, APIP, CHORDC1, SLC25A24, SLA, PRKCD, CKS1B, PIGP, SMAP2, RAB11FIP2, LYPLAL1, RIF1, ERGIC1, FBF1, GCFC2, NFX1, DTWD2, COQ5, CSNK1D, TOP2B, ERLIN1, P2RY13, ADAP2, SBF2, DDX46, UBASH3B, BRD8, GON4L, RGS2, SNX20, SLC6A15, PPP2R5E, NUP93, MCTP1, TOR1AIP1, SLFN5, MYH3, STX11, TMEM154, UBB, KIAA0040, MAP3K3, JHY, PARN, TMEM185B, TMEM161B, KEAP1, HSBP1, NBPF1, GTF2A1, FKBP15, DOCK2, ZFP36L1, AGGF1, CYP2U1, NFE2, TIMP2, ZNF682, PLXNC1, CEBPD, TP53RK, CTBP1, CSK, NFAM1, ZBTB47, GPR65, SLTM, SRSF7, PPM1B, TMEM51, CCSER2, LIPA, MCM3AP, NPAT, GSE1, ELF1, GOLGA5, ZNF77, VKORC1L1, CCT8, SEC62, LPCAT3, CALHM2, PSME2, COPA, KCNE1, CENPU, HLA-DQB1, MAML1, CCRL2, MRPL42, GSPT1, ZNF558, B3GALT4, HCLS1, HDX, RBM27, ACSF2, BIRC6, WARS1, DCPH1, TNFRSF8, AP3B1, CA12, SMIM30, RNF149, ALKBH8, GUCY1A1, LYRM2, MMD, G3BP1, DYNLT1, GATC, DDX42, CDC42SE1, MTHFD1, TPCN2, BOD1L1, NEU1, TNFSF14, FAM78A, CSNK1G3, DHX8, RALGPS1, C2CD5, MCM9, ZNF91, ZNF770, PKP4, OXR1, ATOSB, SLC38A12, AAMP, ZNF75D, VAMP5, MON1A, EIF2B2, SSX2IP, DNAJC11, H2BC12, MBD2, XAF1, SPATS2L, ABTB2, TMEM80, DLL1, SLC29A3, ZFP36L2, SELENOT, GAPT, GNS, RPS6KA5, TMEM106B, SEMA4D, SRBD1, PSMD14, MS4A4A, SLC35E3, KIF21B, ARPC5, MOSPD1, TSPAN4, CABLES2, ETFDH, RAB28, SLMAP, UEVLD, NOM1, TCN2, LYST, EVI2A, TXNRD1, SNX1, SLAMF7, CWC27, SMIM20, TAP1, ABHD11, SLC35A4, AZI2, CHCHD10, ATF2, ZNF276, LINS1, MEFV, INTS2, ADO, DLC1, SIRPB2, CHURC1, SFT2D1, PPP4R3A, CREBL2, ACIN1, PWP1, PUM2, PBRM1, C11orf68, INSIG2, LOXL3, NABP1, RSRC1, PHYKPL, NSUN3, MYOF, TMEM50A, BATF3, ZNF189, ZNF37A, ADPRS, RAB14, STAG2, CGAS, LPP, CEP162, MRPS27, TRMT13, ARL4C, AKNA, CPSF2, ACSL4, TIMM23, CD86, HLA-DRB1, TTLL11, MON1B, CHMP3, BKGD, MAP2K1, CAP1, PRPF39, EIF2S1, S100B, RMC1, HDAC8, ZBTB6, PER3, PRKCE, EAF2, SP140, ZNF320, SAMHD1, CDK4, MMUT, NMI, ASXL2, ITPRIPL2, RTL8A, NEK4, E2F3, RIPK3, PRUNE1, MRPL18, TRIP11, MADD, THAP2, NKTR, KL, MAP3K5, MED7, QNG1, ZNF146, IL12RB1, MTNAP1, RNASEL, CUL1, API5, TBC1D2, NIN, BATF2, MED8, CEBPZ, ZNF106, TPST1, CLEC4E, PPP2R5A, SCRN1, DOP1B, SRP54, TRIM56, POLG, TFB1M, TASL, ACAT1, RILPL2, ZNF226, HSDL2, LEPROT, URB1, CUL2, YME1L1, REST, GAK, RBM47, PAG1, DCAF4, CDC42SE2, ARL8B, CETN3, RNF13, SLC71A2, MED19, TRMT1L, MED29, KMO, CSF1R, NPTN, RABIF, CELF2, TRAM1, ARL11, SH3RF1, LYNX1, RDX, USP19, RRP9, ATP6V0A2, TCEA3, CCR5, SSH2, FAM50B, BCDIN3D, ARHGAP27, TESPA1, EIF2S2, GIN1, IWS1, HSPH1, SERBP1, LGALS3BP, LONP2, PRKCB, ZNF689, GRB10, C5AR1, MARCHF1, SNW1, CISD1, ZNF585B, RALBP1, CBL, NOP56, MRFAP1L1, UBE2B, HSPB1, SNX5, GIMAP7, SPECC1, BLM, SDAD1, SLC11A1, GCH1, PAK4, MPHOSPH10, TBC1D9, KARS1, MED13, BMPR2, EVL, VAV2, TNFAIP8, ZCCHC9, MAFB, SNUPN, TCF4, POLR1G, GCNT1, SLC1A4, ANKS1A, RTCB, FANCA, KCTD12, TRIP4, LILRA6, TSLIG1, KLF7, NUMA1, XPR1, GBP3, C3AR1, NUB1, BTN3A1, ARHGAP24, ANKRD17, SWAP70, KDM2A, SKA2, CNOT1, IL15, SLC66A3, CES2, USP18, SUCNR1, MS4A7, DYNC1I2, TRIM22, RALGAPA1, HEXIM1, LPAR6, VNN1, RFX7, GCC2, CCT5, TAF6, RRP1B, ACAA2, ST3GAL5, MPEG1, RASSF3, RAB8B, NDUFAF1, TMTC1, HADHB, ROCK2, STIP1, ZNF621, ACTR6, C19orf25, HERC4, CWF19L2, HELQ, FCGR3A, ZDHHC20, CDC42BPB, H2AC6, LILRB4, RSBN1L, CYTIP, MRPL3, IFITM2, STRN3, ABCB9, SHOC2, MOSPD2, SECTM1, SGTB, SLC7A7, HLA-DPA1, VPS25, CXCL16, CHST2, STIMATE, TMPRSS13, PARP12, HSPA8, CMTM6, RIPOR2, KMT2C, NLRC4, TRIP12, TPK1, DHX57, HSPD1, CHD9, MRE11, ARHGAP30, TCAIM, FNDC3A, NEURL1, LILRB3, BCL10, C5orf15, DENND4A, TMEM245, MPLKIP, SP110, CSTF2, UBE3A, PLPBP, BRCA2, MLEC, RNF213, BTN3A3, CAPRIN1, ACP2, ERMARD, ISG20, CYP1B1, CD83, NDUFAF3, PRMT6, NAP1L1, RRM2B, DDX10, RABGAP1L, FAM219B, NUBP1, LRRC61, EGR1, VPS4B, GCA, NDUFS1, MOB1A, IFIT3, IDH3A, NCOA1, SSR3, ORC2, GASK1B, RBM14, RHBDF2, CEP20, NLK, EXOC6, GTPBP8, NLRC5, RGS12, MRPS18B, STXBP3, ZNF638, NDUFAF7, IRF4, PRMT2, CAAP1, RETREG1, SHISA5, BACH1, MRPL35, SDHB, ISOC1, PHACTR2, TMEM87A, GXYLT1, PICALM, BTK, NSFL1C, RAB35, SLC43A3, VPS37C, IRAK4, TBC1D8, CFAP20, CCDC90B, RSAD2, ZNF611, ERLEC1, KLHL8, ARHGAP17, PLEK, LMO2, TAF1D, IFI35, ACTN4, TMF1, DLAT, AICDA, PPP1R10, RTF1, TRIM27, DDIAS, SEC11C, PIBF1, MRPL19, SART3, DYRK1B, TIGD1, KTN1, GPATCH8, PDXDC1, COQ4, UTP3, ZNF880, CTSO, INSR, PDIA6, ANKRD26, SON, FASTKD1, LARP1, RTP4, CLN5, GTF3C6, H3-5, H4C3, TEFM, C17orf75, FAM20A, TIPE2, ZNF143, TARDBP, EXOC5, ATP1B1, MAT2A, CLHC1, NOL9, ISG15, FOSB, LNPK, EPS8, IFIT2, ETNK1, TRMT11, SDCBP, AKIRIN2, UHMK1, TPR, RFC5, FOXJ3, CMTR2, NUBPL, GNGT2, CMKLR1, PLA2G4A, BRWD3, COX17, LGALS9, ATP6V1E1, SIRPA, PTPN22, FMO4, SAMD9L, HLA-B, MGAM, DGLUCY, SGMS2, MORC3, DPYD, NUP210, HMGCS1, RBM23, ZC4H2, TRAPPC10, CERT1, RAB18, YIPF6, ZNFX1, PCGF6, FCRL1, OSBPL2, VSIG4, SLC38A1, SYTL2, GPNMB, JADE2, CYBB, SERPING1, PSTPIP2, ARHGEF3, SPOP, ST3GAL6, NCAPD2, SLC12A7, TRAPPC8, DGCR8, SCO1, TAGAP, RPS6KA3, SEC23B, FRYL, MYL12B, PTCD3, IRAG1, STARD4, INTS7, SKAP2, NCOR1, ARRB1, KCNE3, QSER1, ZDHHC8, MTMR6, TRMT44, C1QA, INTS5, TAF4B, METTL17, RPS27L, DHX9, FPR2, RESF1, NBEA, VTA1, CHMP7, DTWD1, APPBP2, SNU13, STK17A, CDK19, KLHDC7B, MRPS18C, IFIH1, CD2AP, ZBTB38, ZMAT2, CTSF, MED28, VHL, STS, SIGLEC1, ATXN7, FN1, ZNF281, USP15, CDK5RAP2, GOT1, TAGLN, IRF9, TGFBR2, OAS3, SRSF5, CIITA, SLAMF8, ZNF397, CXCL2, PSD4, FKBP5, ZNF620, KRAS, BTN3A2, TAOK1, TNFRSF1A, IFI44, TMEM33, SRGN, SLC38A9, WDR89, GIMAP8, NCBP1, PCMT1, PIP5K1A, FAM185A, VWC2, H1-2, MT-ND3, PLAC8, PDCD7, TAB2, SAT1, PCSK5, TIGD2, CNOT4, COG5, RUNDC1, CRISPLD2, TSC22D3, PIAS4, SNX6, LILRB1, ESD, SHPRH, TRDMT1, SUPT20H, FAM13A, RASA1, STK17B, DROSHA, SOS1, DNAJC8, ANKRD12, RHOC, BLNK, DNAJB2, ANKRD34B, NAT9, PUM1, GFRA2, TMEM229B, TFCP2, ACE, ZFP62, HELZ2, ESRRA, SH2D3C, TES, LRRC14, TMEM53, ZNF217, RCN2, ANKRD44, UBE2A, RNF2, CCDC86, DCUN1D3, PIK3C2A, ARL6IP1, PRR5L, CHST14, KLF4, PSMC2, ASF1A, RANGAP1, C1QC, FNBP1, GLYR1, TNFAIP6, USP9X, EIF3E, PAFAH1B1, GAPVD1, NCOA2, MINPP1, SLC31A2, TMEM98, E2F4, SIRAL1, CREBBP, AGO2, NARS1, THEMIS2, SLK, NLN, H2AC19, ARID4B, IMPA1, APOBEC3A, PHF23, BCLAF1, PFKFB2, DPYSL2, TLR8, PSMD1, DRAM1, SAMD4A, RCSD1, RAP1GAP2, ZCCHC17, TATDN3, IMP3, ABI3, PSMA7, PIK3AP1, ATP10D, HK3, PSMB8, SCIMP, APOL6, FAM120B, PDCD1LG2, MTFR1L, KLHL2, RAB4B, KRCC1, ABCD3, GFM1, KPNB1, RAB3GAP2, ITPK1, PWWP2A, NFE2L2, LSM6, CD74, LPCAT2, ABR, DUSP7, CORO1C, DNAJC13, IKBIP, EMG1, TLR4, TERF2IP, CUL3, APOBEC3C, SLC35A5, MAGED2, CD300A, EGLN1, GABPB1, UBE2Z, PREP, POU2F2, HDAC4, ARCN1, SARM1, CNTRL, KATNBL1, CCL4, PTPRC, RHOB, LUC7L3, C1GALT1, RBBP5, TMEM106A, ADSS2, TDG, BIRC3, TOGARAM2, MAPK8IP1, SORT1, ENTREP3, LIMD1, ADD2, ZNF500, HMGB2, SPATA13, PDCD10, DUSP1, UMPS, TAX1BP1, PSMD10, NCOA4, ZNF197, DAXX, GRIPAP1, COA4, GOLGA4, RSRP1, KMT2A, HERC1, DYNLL1, SP100, FEN1, SLC22A16, PTAFR, KHDRBS1, ACAP2, CCDC51, LAP3, JKAMP, ASF1B, ARAP2, LTAP1, TRAFD1, MRPS9, TINF2, PTEN, DDX31, FOXP1, STK38, HMGCL, LARP7, SIK1, IGF2BP2, TDP2, GPR82, MAP3K1, SYNE1, GBP4, RWDD1, CYBC1, FBXO42, NSUN4, NMT1, TK2, PRMT3, SRSF11, NUDT16, MZT1, AVL9, DOK2, ATP6V1A, GART, HERPUD2, SIGLEC14, MTIF2, MAP3K2, CHMP5, FPR1, HNRNPU, MTAP, SCLT1, TMX2, PAK1, PISD, H4C5, S1PR4, SH2B3, ATF7IP, PDSS2, SLC10A7, ASAP1, PDCD6IP, MAPK1, LACC1, TLR7, SKIC3, OSTM1, ZNF121, YES1, ZNF654, FBXO8, KDM4A, ADAM17, TSHZ1, ATG7, CYRIA, MT2A, AURKA, WDR55, TCTN1, NPC1, OASL, SLC49A4, APOL4, EIF2AK2, RASSF1, CSTF2T, TCF12, CLCC1, CD164, EPRS1, FAM162A, PPIL1, PREPL, FAM111A, CNOT6L, ADAR, TNS3, SLC8A1, DCLRE1B, TJAP1, YIPF5, B4GALT5, RNF146, RPSA2, KNSTRN, TMEM102, YWHAG, RIMOC1, MTDH, AFTPH, VBP1, SMARCAL1, APC, IFI27, CTNND1, TTC27, PDP1, CHST15, B3GLCT, PARP4, MRPS31, EFR3A, DDX50, SAMSN1, IDO1, MBNL1, SF3B3, ATXN2

Column: aax9856_Table_S9.xlsx-down_-_CT00B-S100A8
Caption: aax9856_Table_S9.xlsx
Genes (703): CTSS, PSMD3, PIM3, RPL18, ANPEP, LSM4, LGALS2, NDUFB10, RPL35, PEX11G, HMGA1, RELB, PTP4A1, ATP5F1D, TALDO1, NAA38, UBC, PYGL, ADM, MAPK3, TRIM13, MSL2, EMB, PLP2, HNRNPM, MAF1, MYLK, TICAM1, RNPEPL1, AAK1, INTS11, IER5, RPSA, SNRPA, RHOU, ATP5MG, RHOA, ANXA11, SNRPD2, RPL8, CIB1, NUCB2, YPEL5, LAPTM5, NDUFB7, PRKCSH, PDP2, CTNNB1, EIF4G2, RPS20, KDELR1, UCP2, BTF3, ATF4, TAPBP, PFKFB3, STXBP2, RPL3, CRTAP, ID1, ARF6, TGFB1, JAK3, HNRNPH1, PGPEP1, TMEM11, RIT1, RPL13A, ZXDB, FOSL2, RAB5C, ARHGDIB, RACK1, SOCS3, CDC34, PLEKHM2, LYLDT1, CALM3, SPACDR, ZFP91, SERPINA1, SHKBP1, UQCR11, HBEGF, ETHE1, CPSF6, FKBP14, ARPC1B, ROGDI, BRF1, PTOV1, CTSH, DNM1, RNF19B, RPL10, SLC35E1, SERPINB10, MBD3, RPL23, SYNGR1, PDE4D, HTRA1, MGST1, RPL36AL, MT1F, IER3, RSL24D1, EEF2, BCL3, SH3BGRL3, H2AJ, CAPN1, UNC119B, PET100, RPS27, NAA16, ELOVL6, GNAS, RAB34, DEF6, B4GALT7, PYCARD, HHEX, DCTN2, SMARCB1, QSOX1, YOD1, ARHGEF1, ADAM15, UBA52, KCNK7, CLMB, R3HDM4, F13A1, JMJD6, KBTBD2, CUTA, NDUFA1, PPP1CA, TSC22D4, VAMP2, GPX4, RPS28, ICOSLG, NET1, MEI1, RASGRP4, GPLD1, RPL23A, PAAF1, ZFAND3, ANXA6, RPLP0, EIF1, LRRC59, TRMT1, CFAP300, RANGRF, SF1, HCST, FCGRT, CD99, PEA15, NR1I3, MYLK3, ZYX, METTL9, CAPG, DDIT3, RPL27A, CDA, MBOAT7, RPL39, ENO1, RPL13, HOPX, BPI, ACOT11, S100A6, TESC, FMO5, IER5L, FMNL1, PLEKHB2, BHLHE40, TMPRSS2, FKBP1C, APCDD1, FOSL1, BRI3, THEM4, CEBPB, MCRIP2, ZNF581, SPNS3, RPL6, ID2, ARRDC4, RPS6KB2, PIM1, TYROBP, EIF3L, ARPC4, ATP6V0B, CRTC2, ARID3B, GGA1, USPL1, KLF10, YTHDF3, PROK2, RPL37, MLXIPL, UPK3A, RAB11B, NBEAL2, TPD52L2, THSD4, ERGIC3, FAM117A, PPP1R18, SELENOW, S100A4, GNB5, MAST1, RPS13, EIF4A1, PNPLA2, CFAP45, EIF3K, MICOS10, GSK3A, TPM3, ATP5MC2, CDC42EP1, RPL15, BAP1, PTMA, SRRM3, GPSM3, EEF1A1, KCNA7, RPL34, ULK1, TESK2, ZNG1F, ING1, PPIF, ITGAE, DUOX1, CDCA4, CMTM2, LITAF, RPS6, BRPF1, RPL7, RPS21, RELT, ADRM1, S100A10, SPI1, ATP5MF, B3GNT6, BIN2, RPS3A, SF3A2, MGAT4A, PRMT2IP, TOMM7, TMEM167B, PRSS27, S100A5, EXD3, S100A12, SCIN, NDUFA11, DDX6, RPLP2, FSCN1, NR1D2, SLC30A1, LRP1, C1orf122, DDX21, CKAP4, NARF, IMPDH1, ARHGDIA, ATP6V1F, SLC12A9, NPIPB5, TACC1, ONECUT3, RPS29, A1BG, CYP27A1, PRR7, RALY, GRINA, CYBA, GLTP, ATF7IP2, ADAM8, NFKBIE, FAM180A, MYO1G, RIOK3, TKT, TMEM256, AURKAIP1, RAB3A, RPS23, LSM2, SCAND1, LDLR, PXN, RPL24, BTBD8, TFE3, COX4I1, SEPTIN9, UQCRQ, CYB5R1, PABPN1, TSPO, DDX39A, CDKN2D, PDXK, TFRC, NDUFB11, CHCHD2, PDLIM7, TLE3, GRPEL1, KLF11, C11orf52, TMEM63B, MYPN, BRDT, RPS9, TRMT5, HYCC2, KCNJ3, ASGR2, RAB5IF, GSN, RPS11, SH3BP1, NECTIN2, POLR2I, SLC2A3, ZBTB43, TGFBI, POLR2E, PIK3CG, FLNA, CCDC59, CD82, SCAMP4, STRAP, KLHL24, CORO1A, HES2, SMARCD3, GPS1, TNS2, SUMF1, EAF1, GPR35, IFT20, MT-CO3, SSR2, TPGS1, CHP1, CFP, PHAF1, ARPC5L, MAP7D1, FXYD5, MAZ, EIF3H, NAA10, RPL37A, PTPN7, PMM1, FKBP8, NAB2, ICAM3, PER1, EHBP1L1, ERCC2, ATP5MJ, TP53I11, MTCH1, VCAN, STX10, LCTL, DDIT4, CHGB, DCP2, GAA, ALKBH7, RPL41, SMAD7, CCNL2, RABAC1, WDR62, RPS8, STK11, COMMD7, LGALS1, MICAL2, LYZ, CREG1, MAP2K2, DCD, GAPDH, FLOT1, POU6F1, ICAM1, SERF2, UBXN6, NHERF1, F8A3, ME1, RNF138, RPS27A, JUND, ANAPC15, SNX17, RAB1A, RPL26, LRRC75B, SGSM3, NRG1, AP2M1, RPL36A, INF2, UBALD2, DUS1L, GADD45GIP1, MILR1, SUPT5H, ADAM9, LAMTOR1, COTL1, STX8, PRRC2A, RPS24, PLIN3, COMMD9, FERMT3, RPS10, LPAR3, OSER1, SOX15, CD33, NBEAL1, RPL4, KLF16, GPX1, VAMP1, PTP4A2, MAGIX, SLC25A6, GNA15, PHC2, NDUFA13, PABPC3, DYNC2LI1, RPL38, FTL, RPS14, SELENOH, MKNK2, EIF3F, B4GALT1, RPS16, STARD10, AP2S1, MT-CO1, FAAP20, CBX4, CCNL1, GARIN2, TRAPPC1, NR1D1, G0S2, POLE3, PCBP2, JUNB, GPR27, TMEM238, EVA1B, PSMA2, NRGN, BTG2, RPLP1, ABHD17A, RPS12, DCP1A, ELMOD1, RPS15, JOSD2, ITGB2, ARL6IP4, CD14, CTSD, AP2A1, GOLGA8A, AOAH, CNPY3, SERTAD2, ZBTB7B, ZNF428, LGALS8, SOCS6, TAGLN2, GADD45B, RPS3, WDR83, TWF2, TMA7, STK32C, ARHGAP4, LCN15, ZNF385A, TMSB10, ATAD3C, RPS6KA4, XRCC6, FLOT2, CST3, TGFBR3, PSAP, CARD19, ANKS1B, CD37, H3-3A, GLIPR2, UBE2J1, RPS2, FKBP1A, PEDS1, PI4K2A, OAZ1, PKM, RUNX3, NDUFB1, HIF1A, DNAJC4, CBX6, CD68, FCN1, ADI1, TOM1, SPNS1, NPFFR1, NCBP2AS2, DGKI, NUAK2, ETF1, MYO3B, EIF5AL1, UBE2M, NDUFS5, AFF4, ARRB2, MAPKAPK2, RETN, ELOB, HNRNPA1, GALNT15, PADI4, SPIN2B, NOP53, ANKRD62, RPL29, SBNO2, UTF1, HAP1, ACTG1, LGALS3, TNNI1, RPL19, STUB1, GLIPR1L2, DNAJC25, SAMD1, USF1, H1-10, VASP, MCAM, ATXN7L3, HOMER3, GRN, RPL5, SPATA33, GSTP1, EMP3, RHOG, ERBB3, TRIB3, MSN, ZNF84, HOMER2, GNB2, RBBP6, BBLN, NFIL3, MAP2K3, NACA, CARD14, CSF3R, NXT1, RPS15A, RPS18, IRF2BP2, MYL9, BRK1, ENAH, CNN2, CHST13, RPL7A, RPL22, BLVRB, ZNF527, QPCT, CXXC5, ARHGAP26, IRF2BPL, PNKD, NDUFC2, FUT6, GABARAPL2, FABP5, BCAP31, LDHA, CORO7, SPG21, SV2A, PGD, RPS4X, IDH3G, UBL5, CSTA, UPP1, CFL1, SF3B5, GSTO1, CC2D2A, RPL11, NEK6, DSC2, RPL32, CLPB, SRF, HDGF, RPL9, ZBTB8B, NINJ1, RPL28, FASTKD5, TUBGCP2, PLD3, MIDN, SAT2, SIVA1, VAPA, UQCC3, JTB, PKN1, MYOZ3, HSF2, PFN1, AMPD2, TPT1, LSP1, ACTB, RPS17, EFHD2, MT-CO2, NCALD, CLP1, TNIP1, FAU, P4HB, PSMB3, UBXN11, CMTM3, MEF2D, VIM, RPL35A, ZFAND2A, ALDOA, ZNF394, YIF1B, TLE5, RPL31, ARHGAP44, EIF4H, S100A9, ATP5ME
